Paper: PMC7079000
Gene lists read by software from the paper's tables and supplementary files (Rummagene). Names were converted to human gene symbols, whatever the organism studied; row order is not kept.

Column: IJC-146-2636-s012.xlsx-Sheet1-Primary_vs_rec
Caption: 135 and 239 differentially expressed genes (DEGs; q < 0.01), respectively (Supporting Information Table **S7**)  Table S7 Supporting InfoItem  Click here for additional data file
Genes (128): KRTAP5-11, TIMP2, DCAF12L2, CCL5, SPMIP5, P2RX4, C1S, HLA-DMB, COL3A1, NRP1, ABI3BP, HIPK3, PHACTR2, RNF216, MAGOH, SPTAN1, MYO1F, CCDC88C, DPYSL2, MAST4, IFITM2, SIDT2, ATP6V1B2, B2M, SLCO2A1, LCP1, COL1A1, RCCD1, DOCK8, SAMHD1, VIM, EEIG1, FNBP1, TCF4, LUM, VEGFA, ANTXR2, LYZ, NEK6, PPIC, PIP4K2A, CYP2J2, LBH, ELMO1, FBN1, PDGFRA, ROBO1, ATL3, COL6A1, HILPDA, MFAP4, TMEM176B, SLCO2B1, GPR142, MPP1, DDR2, TMEM51, PIN4, TMEM176A, COL1A2, SPARC, SULT1A2, LTBP4, CFD, NOTCH2, TNS2, MFAP3L, BAG2, CD74, CAPN2, TBX6, IL3RA, PLEK2, COL6A3, SLC12A2, ARL14EP, NID1, NCKAP1L, HLA-DPB1, OLFML3, RUFY3, DOCK2, TRAF3IP3, HLA-DPA1, CDH23, SNAP91, GAB3, RBM8A, MPEG1, LHFPL6, JAZF1, DCN, RABL3, ITPR1, HLA-DMA, AOC2, LAMA2, TCF7L1, A2M, ZEB2, EMP3, ITPRID2, ARHGEF19, GRAP2, FBXW2, DENND5A, SGK1, FCER1G, GLIPR1, CD2, IL6ST, UBXN10, MFSD1, PRDM1, C1R, CYBRD1, PLAT, EVI2B, IRF8, GLS, CCDC80, STX5, RNF130, CDH11, JAML, GUCY1A1, EPS8L3, MSN

Column: IJC-146-2636-s012.xlsx-Sheet1-Rec_vs_Prog
Caption: 135 and 239 differentially expressed genes (DEGs; q < 0.01), respectively (Supporting Information Table **S7**)  Table S7 Supporting InfoItem  Click here for additional data file
Genes (225): SLC39A13, VPS37A, QPCTL, LRIG1, NGRN, SORCS2, SPINK1, BTBD1, SPTSSB, ADCY9, MESD, MSC, BGN, TAGLN, FBP1, FHL3, SBF1, CDKN2A, SPMIP4, RNF185, ABRACL, FAM20B, COL1A2, PCDH7, GPATCH2, SELENOM, GAS1, ITGA11, ADGRA2, RALGAPA2, LARGE1, HDAC1, RPRD2, SLC39A14, ZNF93, GRAMD4, ARHGEF40, ACER2, KCNMB1, REL, SLC15A1, RARS2, PAN2, MYORG, ACSF2, POLR1G, ZNF440, PAXBP1, ASB8, MFAP2, TPM2, RCAN3, LTBP2, ZNF436, MFSD6, LRRC15, SPEG, NTM, INHBA, CAVIN1, ZNF506, CLIC3, CTHRC1, COL1A1, RAMP1, MT1X, ZNF823, PDLIM7, UHMK1, CLMP, UFC1, HPGD, TXNIP, HCFC1R1, SPACA6, PARP4, MPP1, KDM5A, AXL, SGK2, TGFB3, FN1, ISLR, ACTR2, THBS2, PLCE1, SLC52A3, CEP350, CEP295NL, ARL4C, POLR2B, ADAMTS2, SMG7, USP16, TRIM33, CD2AP, DAPK1, TRIP4, GAS6, STK24, SP1, MYO6, ALDH1B1, CRELD2, ETV6, HEATR5B, RAB10, NOTUM, ADAMTS12, RC3H1, MMP11, VCAN, USP3, EIF3D, CD46, LSM11, HTRA1, RAB3D, RAB3IL1, PDE10A, SPON2, HMGCS2, KIAA0930, TOX3, ZSCAN29, GCN1, PTP4A2, SMO, FBXO31, PATZ1, SULF1, NXN, CD14, CAP2, DENND2D, DAZAP2, CUL9, PYCR1, ERP27, NFAM1, FSTL3, GEM, PMEPA1, MR1, INPP4B, ZNF433, RAB11FIP5, MRC2, VPS13C, COL5A2, PTGIS, PLEKHA4, CCN4, UPK1A, WARS2, CCN2, SNRPG, CLIC4, ALOX5, COL5A1, CYTH3, PPFIBP2, ZNF124, WWC3, SH3YL1, PYGO1, FLNA, SNRNP200, COP1, TLDC2, AEBP1, SCPEP1, DPEP1, TOR1AIP2, PDLIM4, ME3, GADD45B, SOD1, MRGPRF, MT1B, ARHGEF7, FBLN2, GLIPR2, HEXIM1, RCN3, JDP2, ACTG2, CCL5, HMX1, SPG21, SFRP1, RASGRP4, GCLC, PLIN4, HEBP1, PIK3C2B, SPATA20, CASQ1, GLIS2, ZNF469, CCNG2, ADGRF1, PDPN, TRERF1, ELOB, TNC, COL3A1, TMEM181, FAN1, COMP, NNMT, PLA2G4F, ELF4, SMOC2, KCTD1, COL6A2, B4GALNT1, MYL9, ENGASE, AP1G2, SMIM3, KIAA1755, APOE, MRPL57, PLXDC2
